Paper: PMC11303215
Source: Rummagene, which extracts columns of genes from supplementary tables. Genes are given as human symbols even where the study used another organism, and not in the table's order.

Column: fphar-15-1423124.nxml-TABLE_1-Common_name
Genes (48): NR1I2, NR1D2, THRB, NR3C2, NR2C1, RXRB, RARB, NR1H3, NR4A3, HNF4A, NR1D1, ESRRG, NR1I3, NR2F2, RXRA, NR2E3, PPARD, NR6A1, ESR2, NR2E1, RORA, NR2F1, RARG, NR1H2, NR2F6, ESR1, AR, NR0B1, VDR, NR5A2, RARA, PPARA, ESRRB, PGR, PPARG, RORC, RXRG, ESRRA, NR4A2, NR2C2, RORB, NR1H4, NR4A1, HNF4G, NR5A1, NR3C1, NR0B2, THRA
